Paper: PMC5057076
Gene lists read by software from the paper's tables and supplementary files (Rummagene). Names were converted to human gene symbols, whatever the organism studied; row order is not kept.

Column: srep34856.nxml--Gene_Symbol
Caption: the key mediator of inflammatory response, such as IL1B, were down-regulated in SP cells (**Table 1**)  Representative Up- and Down- Regulated mRNAs in SP vs. NSP Cells from HepG2 CellsKLF4NF-YaSALL4HMGA2SOX9CDC25ACDC25CCDCA2CDCA4CDC42AURKCADAMTS1SMC1AMTSS1IL1B
Genes (14): ADAMTS1, AURKC, CDC25A, CDC25C, CDC42, CDCA2, CDCA4, HMGA2, IL1B, KLF4, MTSS1, SALL4, SMC1A, SOX9
